Paper: PMC12717699
Gene lists read by software from the paper's tables and supplementary files (Rummagene). Names were converted to human gene symbols, whatever the organism studied; row order is not kept.

Column: 12943_2025_2517_MOESM10_ESM.xlsx-Φύλλο1-Table_S1_Housekeeping_genes_for_quality_control_of_cells
Genes (26): ACTB, B2M, HNRNPLL, HPRT1, PPIA, PRPS1, PRPS1L1, PRPS2, PRPSAP1, PRPSAP2, RPL10, RPL10A, RPL10L, RPL11, RPL12, RPL13, RPL14, RPL15, RPL17, RPL18, RPL18A, RPL19, RPL21, RPL22, RPL22L1, RPL23

Column: 12943_2025_2517_MOESM10_ESM.xlsx-Φύλλο1-Unnamed_1
Genes (28): RPL23, RPL23A, RPL24, RPL26, RPL27, RPL27A, RPL28, RPL29, RPL3, RPL30, RPL32, RPL34, RPL35, RPL35A, RPL36, RPL36A, RPL36AL, RPL37, RPL37A, RPL38, RPL39, RPL39L, RPL3L, RPL4, RPL41, RPL5, RPL6, RPL7

Column: 12943_2025_2517_MOESM10_ESM.xlsx-Φύλλο1-Unnamed_2
Genes (27): RPL7A, RPL7L1, RPL8, RPL9, RPLP0, RPLP1, RPLP2, RPS10, RPS11, RPS12, RPS13, RPS14, RPS15, RPS15A, RPS16, RPS17, RPS18, RPS19, RPS19BP1, RPS20, RPS21, RPS24, RPS25, RPS26, RPS27, RPS27A, RPS27L

Column: 12943_2025_2517_MOESM10_ESM.xlsx-Φύλλο1-Unnamed_3
Genes (23): RPS28, RPS29, RPS3, RPS3A, RPS4X, RPS5, RPS6, RPS6KA1, RPS6KA2, RPS6KA3, RPS6KA4, RPS6KA5, RPS6KA6, RPS6KB1, RPS6KB2, RPS6KC1, RPS6KL1, RPS7, RPS8, RPS9, RPSA, TRPS1, UBB

Column: 12943_2025_2517_MOESM14_ESM.xlsx-Φύλλο1-Table_S5_T_cell_Exhaustion_and_Anergy_markers
Genes (10): BTLA, CD160, CTLA4, GZMB, IFNA1, IFNB1, IFNG, IL2, PRF1, TIGIT
